Paper: PMC6527683 (part 10 of 12)
Gene lists read by software from the paper's tables and supplementary files (Rummagene). Names were converted to human gene symbols, whatever the organism studied; row order is not kept.

Column: 41467_2019_9773_MOESM32_ESM.xlsx-Supplementary_Dataset_29-Unnamed_8
Caption: genes affected by the same association signals in each cell type analyzed (Supplementary Data **29**)  Supplementary data 29
Genes (118): IQCB1, MARCHF1, IFITM3, C1orf52, SLC6A16, FOXP1, CAMK2G, ERG, SLC12A5, DPH5, GSDMB, IL12A, LMAN2, ELMO1, CD58, CCR4, CLCN6, ZMIZ1, NCF4, PPA2, MAST3, LCK, PTPRK, PUS10, MYB, VMP1, GALC, GATA3, IQGAP1, NLRC5, TOX2, IL2RA, BACH2, TNIP3, SART1, TNFRSF14, ZBTB38, ATXN1, ARHGAP31, INTS8, CD28, TRAF3, NANS, LIMK2, GRAP2, MYNN, RGS1, BATF, JAK1, MALT1, BATF3, CLEC16A, CD6, MPHOSPH9, ETS1, RRAS2, MAP3K14, TXK, CD48, MAPK1, CD226, PFDN4, ANKRD55, CIMAP1B, STAT4, HOXA1, PVR, TENT4A, CMC1, TNFAIP8, PLEC, ZNF746, SYPL1, SP140, EPS15L1, STAT3, MCM9, GGNBP2, IDE, PRR5L, LEF1, PLEK, NDFIP1, ANAPC1, TNFSF14, RUNX3, CENPO, FLAD1, TNFRSF1A, LBH, IRF5, SMARCA4, IL7R, SPRED2, UBE2D3, WWOX, NPEPPS, GDPD3, DIPK1A, RREB1, ZFP36L1, ZC3HAV1, HECTD4, MADD, UBASH3B, CD200R1, CBLB, KIF21B, GRB2, TSFM, TAGAP, PHGDH, AFF1, DDX6, SENP7, PLXNC1, LPP, TCF7

Column: 41467_2019_9773_MOESM32_ESM.xlsx-Supplementary_Dataset_29-Unnamed_9
Caption: genes affected by the same association signals in each cell type analyzed (Supplementary Data **29**)  Supplementary data 29
Genes (115): IFITM3, LCK, TNFRSF1A, CSF2RB, CD6, ANAPC1, CENPO, IL7R, FLAD1, TCF7, SPRED2, RREB1, ANKRD55, ZBTB38, KIF21B, MAST3, MARCHF1, MALT1, MYB, TNIP3, BATF3, CLEC2D, CIMAP1B, SLC12A5, FCRL3, CBLB, STK38, NPEPPS, ETS1, IRF5, VMP1, PLEC, DIPK1A, SART1, PTPRK, PVR, TNFSF14, ZMIZ1, LMAN2, CD226, TNFAIP8, GRAP2, GDPD3, JAK1, UBASH3B, TSFM, RUNX3, TXK, MADD, UBE2D3, PUS10, GALC, SP140, MAPK1, NANS, MYNN, FOXP1, AFF1, PDE3B, BATF, GRB2, SLAMF1, LIMK2, ERG, IDE, SYPL1, PKIA, BACH2, ZC3HAV1, IL2RA, TAGAP, SENP7, CD28, HECTD4, MPHOSPH9, DDX6, PPA2, IQGAP1, CMC1, CCNE2, PRR5L, GATA3, GGNBP2, ZNF697, PFDN4, IQCB1, ELMO1, LEF1, CD58, SLC6A16, SMARCA4, MAP3K14, ATXN1, CLEC16A, ZNF746, LBH, NLRC5, TENT4A, STAT3, NDFIP1, LPP, STAT4, FAM184A, PLXNC1, TOX2, IL12A, TRAF3, CD200R1, DPH5, ZFP36L1, ARHGAP31, CLCN6, RGS1, EPS15L1, CAMK2G

Column: 41467_2019_9773_MOESM32_ESM.xlsx-Supplementary_Dataset_29-Unnamed_10
Caption: genes affected by the same association signals in each cell type analyzed (Supplementary Data **29**)  Supplementary data 29
Genes (412): SREBF2, TK2, RAPGEF6, MYO1D, ST6GAL1, SETD2, CUX1, SDHB, OXR1, ARHGAP15, MED7, AGPAT4, SLC35F5, TRIP11, NAB1, ZDHHC14, SYK, PDE4D, UPP2, MEF2C, TAF3, PARP1, PDLIM1, EXO1, CLIP1, CSNK1G3, ARHGAP22, RABGAP1L, TNKS, RELCH, UBE2E3, KIAA0319L, NIPBL, KIF20B, TXN, A3GALT2, NIPAL2, DCP1B, SORBS2, ZDHHC7, ABCC2, KLF7, CD59, EP400, STOML3, DNAJC5, ITPK1, SDK1, FAM3D, RBPMS, RNF216, DPYD, CRTAP, IL2RA, ARID2, CR1, MTCL1, LCP2, CASQ1, TAF4, SIM2, IQGAP2, WDR48, ST8SIA4, RHPN2, FRMD4A, NCOR2, FOXO3, STARD13, PDE4B, SPEF2, RPP14, SUSD6, TTC5, SGMS1, VPS37A, BCL2L11, EXOC2, FAM167A, RHOH, TBCE, ARID4A, RREB1, NRROS, SGSM2, CSGALNACT2, PRPSAP2, CYP24A1, ARHGEF3, PAX7, HNRNPUL1, CFAP61, PPP3CA, ING3, REEP4, TAF6L, TCF7L2, EGFR, CFAP91, IGF2BP3, PTPRC, CRYBA4, ABCA7, NMU, IL2, DIP2A, STK38L, PHKG1, SKAP2, MPEG1, CDK19, R3HCC1L, P2RX7, TPBGL, AGO2, UBE2O, LIPT2, SYT1, VPS13A, STK39, SLX4IP, IFI16, SH3BP2, NAP1L1, GRB10, EPB41L1, TTC39B, BCL2L13, DYM, CHD2, USP28, RBMS1, LRRC41, SEC22C, PDK1, VWA5B1, TIPE3, ST3GAL4, ZNF749, SEMA4D, NEDD9, LRRK2, PIEZO1, KANK1, DLG2, MROH5, DENND1B, CPSF6, FOLH1, COL6A6, SIK3, SLC44A3, ITPR1, POU2AF1, FAM219A, DNAJC16, MCM9, CHAC1, MAPRE1, ATRN, VIPAS39, TIFA, SNX14, IWS1, DIP2B, GSAP, ZNF365, PHACTR1, KYNU, IFNAR1, MLLT10, DNMT3A, MPHOSPH8, CNOT1, HGSNAT, ICOSLG, ABI3BP, PLCE1, LUZP2, TMX3, RPH3AL, MTHFR, TFPI2, FRMD5, MINK1, ETS1, PREX1, SLC18A1, SLC30A4, UBE2G1, SPOCK1, CDH1, HPSE2, MRPS5, FOXK2, EBF1, ZNF608, ATF7, GATAD2A, TMEM8B, TTC21B, CSDE1, R3HDM1, IKZF2, SLC8A1, PSMD14, SIDT1, NCOA3, ERCC6, NADK, STK38, MAP1LC3B, TOPBP1, UCK2, GBP1, DOCK10, MAML3, DPPA4, GIMAP8, GATB, INPP4A, BCKDHB, TTC21A, ECHDC1, CROT, PRR5, GATAD2B, TAPBPL, ETV3L, USP48, CABCOCO1, WNT9B, TYK2, ST6GALNAC4, TRPC6, CORO1C, CFDP1, BCL2, CSK, IBA57, NLRC5, RIMS2, KIAA0040, ARMC8, SPIDR, OR2L13, CSMD1, LRIG3, HIVEP3, TMC2, KAT6B, CDKAL1, SLC12A7, ATP8B4, SRP54, NALCN, SPECC1, ATP11B, GEMIN2, ACOXL, WWP2, KLF3, GALC, SBF2, ITGA2, PROSER3, JAK1, DCUN1D4, PITPNM3, GTF3C3, AGBL4, CHRNA2, PPP2R2A, STN1, C3, IGFBP5, FAF1, L3MBTL3, RFT1, EIF2AK3, LRRC30, ALPK2, AKAP13, ERBB4, TIMP4, BBS4, ANTXR2, MPPED2, NUMB, ALDH1L1, BLNK, PRKCH, TDG, CMYA5, PHGDH, CD44, ARHGAP26, FCHSD1, PCNX1, PTPN11, VAV3, ATL1, SHANK2, NT5C2, PRKD3, IL18R1, STT3A, SND1, JAK2, SGSH, ATG16L1, SDCCAG8, GAB2, SSH2, RNPC3, LITAF, BRF1, SPAG1, CARD8, ZNF668, SNCG, ART3, KRTAP16-1, SLC35A1, BMPER, IFT57, KDM3A, BICRA, OPCML, DLEU7, TUB, TBC1D14, VWA8, CNOT2, FYCO1, CD19, IQSEC1, CCR6, CCDC122, NINJ2, COG6, PELI1, CERS3, NRG1, DIPK1A, TSPOAP1, STX2, CRLF3, MYT1L, ZNF823, FOCAD, OVOL1, AP1G1, CASP8, TRUB1, RPS6KA5, UBE4B, BAZ2B, IL7, VAV2, ANKRD33B, WDR62, ZNF510, ANAPC4, MGAT5, RGMB, ITGAM, PLXNC1, UBE2W, IPO8, EIF2B3, TMCO5A, IFRD2, BORCS8-MEF2B, TOP1, GNG7, PEX5L, DIAPH1, NSD1, MED15, NFATC1, NCK2, TFAP4, TMEM106B, PALM2AKAP2, TTC33, MAPK10, PPHLN1, GFPT1, NEK1, KASH5, FARS2, MBP, IL5RA, SCLT1, TMPRSS3, ZNF652, CD247, PGAP3, GNAQ, ESCO1, CHURC1-FNTB, PLCL2, EPC2, DIAPH3, DEPTOR, TNPO2, AP1B1, MARCKS, LRIG1, RNF212B, CACNA1I

Column: 41467_2019_9773_MOESM32_ESM.xlsx-Supplementary_Dataset_29-Unnamed_11
Caption: genes affected by the same association signals in each cell type analyzed (Supplementary Data **29**)  Supplementary data 29
Genes (513): HIVEP3, KIAA0319L, MGAT5, MTHFR, RASAL2, PHKG1, LIPT2, PRKCH, LRRC20, SUSD6, NREP, GPC6, PIGN, CSDE1, PRR5, UBE2G1, CSNK1G3, R3HCC1L, PTPA, TMEM98, MAPRE1, POLE2, SND1, LUZP2, CEP43, LDB2, PLCXD3, TNKS, PSMD14, FEZ1, TMC2, EYS, PID1, ST6GALNAC4, CLIP1, JAK1, BICRA, PSEN1, CPSF6, IFRD2, SRP54, RAPGEF6, MYT1L, LRRC41, PRKCQ, IBA57, GATD3, ATP8B4, IKZF2, ST8SIA4, FRK, AP1AR, ALDH7A1, NEK1, PITPNM3, AP1G1, MED7, EP400, BAZ2B, SDHB, ARHGEF3, ARHGAP26, ITPK1, TTC5, EPHB1, NCOA3, CHURC1-FNTB, ZNF749, APBB2, DACH1, MFF, TAF3, WDR62, MTCL1, HS6ST3, TDG, PTPN11, ZHX3, CRPPA, CHAC1, PELI1, TSPOAP1, GALC, ATP11B, ALPK2, INPP4A, RHPN2, ST6GAL1, CDH3, NIPBL, MPHOSPH8, ZNF823, ING3, ARHGAP15, UNC5C, STK4, DNMBP, RARS2, PGAP1, RPP14, REEP3, USP28, GAB2, UBE2W, PXDNL, RORA, ANTXR1, ARL14EP, GATB, MINK1, MMP16, LPL, TEX26, SLC12A7, UBE2E3, SIM2, CUX1, ATG16L1, CROT, PPP3CA, PDZRN4, TFPI2, TTC39B, SHISA6, ABCA9, MARCKS, NPAS3, RBMS1, TXN, AGO2, CLIC4, CSGALNACT2, RGS6, INSYN2A, CD37, NALCN, ZNF488, C6orf58, PPP1R3A, SPR, BCAS1, COL11A1, WWP2, CASQ1, FCRLA, SLC30A4, ZNF510, IFNG, SDK1, PALM2AKAP2, ARID2, TMX3, CD247, WDR82, NRXN1, FCHSD1, ASTN2, PCF11, RFT1, LRIG1, SGSM2, ARNT2, ADAMTSL3, TYK2, KIAA0040, SPEF2, TTC33, NSD1, SPOCK1, PLCE1, BCL2L13, ZNF652, GRIK1, NINJ2, DOK6, PPHLN1, FAM219A, SLX4IP, EPC2, GRID2, LRIG3, NAB1, ANTXR2, ERCC6, SPECC1, UCK2, CALN1, GLIS3, FCHSD2, NRROS, SHISA9, ELOVL6, STOML3, TTLL11, TNS1, MRPS5, PIEZO1, NFIA, WDR48, CFAP91, SGCZ, FOCAD, PIEZO2, TOX, SLC7A8, GRB10, ZNF608, CNTNAP2, KCNJ3, SYT1, CADM1, CNTLN, TAPBPL, FARS2, ZNF37A, ABCA7, CRTAP, SEC22C, MED15, EPB41L1, ZNF668, GRAMD1B, GEMIN2, TRIP11, STARD13, IQSEC1, MEF2C, KIF20B, STK38L, RBFOX1, NRG1, QTMAN, CRYBA4, PHACTR1, STX2, TNPO2, SSH2, AUH, EIF2AK3, LRRC63, LIPG, FLACC1, SLC35F5, PPM1K, KDM3A, IL6, MYOF, PPP2R2A, SV2C, DSCAM, EDIL3, TOPBP1, ANKRD33B, AP1B1, ARID4A, CCDC7, SBF2, CDKAL1, VAV3, TMEM8B, CHD2, P2RX7, ZC2HC1A, PREX1, STON2, SDF4, EPHX2, SREBF2, ESCO1, SLCO1B3, MCM9, ITGA2, FAM167A, OVOL1, CNTNAP4, SEMA4D, SDAD1, IL5RA, C3, PWP1, TCF7L2, VIPAS39, DOCK9, NCK2, TRPC6, IMPG2, REEP4, VPS37A, IL23R, TBC1D14, STK39, GATAD2A, BCKDHB, PDE4D, ERGIC1, PRKD3, NLRC5, BCL2L11, SLC44A3, CSMD1, C4BPA, DNAJC5, KLF7, OPALIN, EVI5, TPBGL, RIPOR3, FOXK2, CFDP1, RABGAP1L, KIF26B, SHANK2, IARS1, TMEM132D, LRRK2, MEIS2, NEDD9, DOCK1, FRMD4A, AKAP13, ARHGAP22, TAF4, IFT57, FAM107A, SLC8A1, PARP1, IFI16, TMPRSS3, CORO1C, DEPTOR, RBPMS, RNF11, FOLH1, ST3GAL4, UBE4B, ATP10A, PCDHGB7, ATF7, NFIB, EXOC2, PCNX1, KIAA1671, ZCCHC14, FRMD5, ATRNL1, GSAP, LRRTM2, CD44, CTNNA3, OPCML, AGBL4, USP48, SPIDR, SDCCAG8, PDE8B, MBP, OXR1, CSK, ARHGAP32, SLC9A2, MRAS, TTC28, CFAP61, IFNGR1, TFAP4, KLHL29, PAX7, IFNAR1, TUB, DMRTA1, NFATC1, ATRN, PLCL2, DLG2, KANK1, ALDH1L1, FAT3, IPO8, EIF2B3, KIF17, CFAP44, BORCS8-MEF2B, VPS13A, CHSY3, LRP1B, FDX1, HNRNPUL1, GNAQ, TMEM106B, JAK2, SIK3, DNAJC16, HDAC1, MAML3, STK38, CNOT1, ACOXL, FOXO3, TTC21B, RNF216, NAP1L1, RPS6KA5, TBCE, PHGDH, DPPA4, ACSM6, PGAP3, PTPRM, SNCA, NT5C2, TAF6L, DIAPH3, UPP2, KLF3, DNMT3A, ZDHHC14, PDK1, PRKN, BCL2, TIPE3, GNG7, RYR3, NADK, ADAM12, TIMP4, SGMS1, PDE4B, NMU, BBS4, MCTP1, KAT6B, KCND3, SCTR, DLEU7, CCN5, DIP2B, PROSER3, DPP10, ERBB4, TMEM178B, GATAD2B, NHSL1, SPAG1, PEX5L, CARD8, CDC25A, CDK19, ANAPC4, BMPER, ATL1, UBE2O, B4GALT5, CNOT2, LCP2, PHC2, IWS1, TTC21A, NIPAL2, CACNA1I, LAT, NRXN3, DCUN1D4, PRPSAP2, MEIS1, FYCO1, HGSNAT, SH3BP2, RIMS2, ENOX1, CRB1, PELI2, TMPRSS11D, PTPN13, ETV3L, BRF1, STN1, PTPRC, DTX4, CDH10, SORBS2, VAV2, DIP2A, DPYD, EFCAB11, PLXNC1, SOX5, HPSE2, LCE1E, WNT9B, SCYL2, L3MBTL3, CNTN5, NCOR2, CXCL13, MON2, TK2, VWA8, STXBP5L, NT5E, DOCK10, ZDHHC7, COG6, LITAF, ADIRF, BEST1, EGFR, MLLT10, SYT10, CADM2, ENTREP2, KCNH5, SETD2, R3HDM1

Column: 41467_2019_9773_MOESM32_ESM.xlsx-Supplementary_Dataset_29-Unnamed_12
Caption: genes affected by the same association signals in each cell type analyzed (Supplementary Data **29**)  Supplementary data 29
Genes (468): RBMS1, RPP14, SLC12A7, ZNF510, SLX4IP, SPEF2, ARID2, TRIM72, CCNG2, TEAD2, CCN5, SUSD6, RABGAP1L, EBF2, DACH1, TMPRSS11D, CNGA1, VWA8, AP1G1, SND1, NIPBL, PDK1, KLHL29, NEDD9, ARHGEF3, RHPN2, TAF3, CDKAL1, SCTR, PID1, PIEZO1, PAX7, STX2, SLC30A4, ELOVL6, VIPAS39, PDE4B, CLIC4, LRIG1, FCHSD1, AKAP13, KANK1, UBE4B, ADAM12, JAK1, PTPA, GRB10, EIF2AK3, NAP1L1, KAT6B, TMX3, IWS1, IL2, KIAA0319L, SGSM2, LAT, FARS2, CHIT1, INPP4A, WDR82, PPM1K, SSH2, ARHGAP26, TSPOAP1, IFNAR1, CORO1C, ITPK1, IFNGR1, DCUN1D4, PTPRM, EDIL3, COG6, ANXA8, PDE8B, AGO2, TFAP4, UBE2W, NAB1, CFDP1, STK38, FRMD4A, GNAQ, CDH10, NT5C2, CPED1, SEC22C, MRPS5, ZDHHC14, PPP3CA, CACNA1I, NALCN, IKZF2, NSD1, TMEM106B, ZNF608, TMEM98, SETD2, SLC35A1, VPS13A, NUMB, JAK2, FOXK2, SNCA, DOCK10, ALDH1L1, ST6GAL1, PWP1, IFI16, GATAD2B, PEX5L, ATP11B, CRTAP, FCRLA, NRG1, PLCXD3, ZNF652, MACROD2, ANAPC4, EPC2, ZCCHC14, SOX5, DIP2A, SV2C, NFIB, TCF7L2, CDH3, PITPNM3, WWP2, LRRK2, TOP1, FDX1, BICRA, MGAT5, CACNA1C, PRKD3, PDE4D, REEP3, MED7, CABP7, TNPO2, TBC1D14, COX17, MED15, NCK2, GNG7, UBE2O, VAV2, ANKRD42, WDR48, REEP4, BCAS1, UBE2G1, IFNG, TXN, GIMAP8, RFT1, TRUB1, STARD13, ABI3BP, OVOL1, LITAF, IL23R, BORCS8-MEF2B, FYCO1, CD247, L3MBTL3, ADIRF, CRYBA4, GSAP, ST3GAL4, KYNU, DNMBP, TAF4, ABCA7, PHACTR1, STK4, FBLN5, S1PR1, TFPI2, SORBS2, TAPBPL, CDK19, GAB2, SDK1, ATP8B4, TTC39B, DNAJC16, LRRC41, DSCAM, GALC, TTC28, UCK2, PARP1, EIF2B3, ITPR1, NHSL1, ETS1, CADM1, ZNF668, SLC6A12, TTC33, MCM9, ARL14EP, DPYD, NIPAL2, GRIK1, CSK, CSNK1G3, LRIG3, CNOT1, CHURC1-FNTB, STXBP5L, TTC5, ANTXR1, BMPER, OPCML, SIM2, MYT1L, PRR5-ARHGAP8, CNTN5, APBB2, ERCC6, TAF6L, SGMS1, DIP2B, FOCAD, LIPT2, LCP2, ZC2HC1A, FOXO3, NMU, PXDNL, NEK1, POLR2K, GGT5, BEST1, PALM2AKAP2, FAM107A, STN1, RNF11, CARD8, DSCC1, PLCL2, CEP43, RNF216, USP28, GATB, SPR, PLCE1, MAPRE1, PHGDH, DTX4, COL11A1, ATG16L1, PELI2, HNRNPUL1, PIEZO2, R3HDM1, CASP8, GATAD2A, DOCK9, PREX1, NCOA3, SPIDR, NADK, TMEM8B, BNC2, FBXO45, DNAJC5, TMEM178B, KRTAP2-3, PRKCH, MYOF, ACOXL, MEIS1, ATRN, KPRP, EPB41L1, GJC2, KLF7, GPC6, MMP16, PPARG, MARK3, PDLIM1, CHD2, UPP2, C6orf58, FAT3, MRAS, KIAA0040, VAV3, SHANK2, ATL1, CCBE1, NREP, SBF2, SRP54, TMC2, IQSEC1, UBE2E3, MINK1, CFAP61, MAML3, SEMA4D, GEMIN2, TK2, TOPBP1, EP400, CROT, CUX1, BBS4, AGPAT4, MEIS2, CNOT2, RPS6KA5, HGSNAT, MTCL1, ATF7, BAZ2B, KDM3A, TPBGL, ALDH7A1, BCL2L13, PCNX1, NFIA, CR1, PGAP3, CHAC1, TIFA, TNS1, UNC5C, PPHLN1, KIF26B, VPS37A, ANKRD33B, ATP10A, BCL2, TIPE3, TYK2, MARCKS, SDAD1, RASAL2, ABCA9, KIF17, SH3BP2, WDR62, CD44, PROSER3, ST8SIA4, C3, PRPSAP2, TMPRSS3, ERGIC1, OXR1, TMEM26, DNMT3A, LRRTM2, RBPMS, CLIP1, PTPN11, DOCK1, RREB1, CSGALNACT2, GATD3, DENND1B, CPSF6, MLLT10, TRPC6, CERS3, OPALIN, RAPGEF6, FOLH1, COL6A5, IL18R1, TBCE, ETV3L, SLC8A1, POLE2, PGAP1, PDZRN4, STOML3, SDCCAG8, DPP10, ST6GALNAC4, CHEK1, AUH, WNT9B, ESCO1, RORA, ZNF823, ARID4A, SCLT1, SLC16A12, TTC21B, ARHGAP22, R3HCC1L, TDG, EFCAB11, LDB2, NFATC1, PTPN13, PTPRC, STK39, TNKS, EVI5, MCTP1, CFAP44, NPAS3, DYM, RYR3, CASQ1, TUB, MTHFR, MBP, IFT57, SIK3, SLC35F5, INSYN2A, HS6ST3, SLC44A3, MPHOSPH8, EPHX2, CDC25A, DLEU7, PHKG1, TOX, NLRC5, AGBL4, PC, ARNT2, PHC2, CD59, EGFR, FRMD5, SREBF2, FAM219A, GRID2, BRF1, CSMD1, HPSE2, BCL2L11, DLG2, RBFOX1, BLTP3B, BCKDHB, ZDHHC7, LPL, SDHB, USP48, OXGR1, SPOCK1, EXOC2, MFF, IFRD2, NT5E, NCOR2, GLIS3, RIPOR3, DOK6, HIVEP3, TTC21A, CRADD, CSDE1, STK38L, ASTN2, PELI1, COL13A1

Column: 41467_2019_9773_MOESM32_ESM.xlsx-Supplementary_Dataset_29-Unnamed_13
Caption: genes affected by the same association signals in each cell type analyzed (Supplementary Data **29**)  Supplementary data 29
Genes (477): UCK2, IWS1, IFNAR1, ZNF652, NCOA3, PHGDH, PDK1, TMPRSS3, TAF3, NIPAL2, SLC12A7, OR2L13, CHEK1, NREP, BCL2, PALM2AKAP2, DNAJC5, CCR6, BCAS1, SPIDR, DIAPH1, MAML3, CALN1, DCP1B, OXR1, CUX1, MPHOSPH8, IFT57, DENND1B, PRR5, ALPK2, PITPNM3, NEDD9, ZNF668, NINJ2, ARID2, DNAJC16, IFI16, MACROD2, ZNF510, SLCO4C1, SGMS1, UBE2G1, MEIS1, ESCO1, JAK1, NEGR1, KASH5, PTPRM, C6orf58, RNPC3, DOCK10, R3HCC1L, LCP2, CNTLN, TAPBPL, ETS1, ENTREP2, SLC44A3, ATP10A, SPEF2, FAT3, PROSER3, SYT3, POLE2, SNX14, NUMB, KYNU, L3MBTL3, PTPN13, DNMBP, DSCAM, LPL, PLXNC1, NLRC5, KIF20B, OPCML, TTC21A, CLIP1, CHD2, CROT, EYS, TCAIM, SKAP2, TBCE, STK39, ARHGAP22, TNPO2, NFIA, BRF1, CDH1, RPS6KA5, TBC1D14, GSAP, PPARG, PPHLN1, DACH1, SND1, EPHX2, NMU, ST6GAL1, CTSC, MFF, ZNF823, KRTAP16-1, CFAP61, LCE1E, APBB3, SSH2, CASQ1, CSK, ADAM12, ABCA9, ZDHHC14, TIPE3, CRYBA4, PDE4B, SHANK2, STK4, INPP4A, ARMC8, BAZ2B, RBFOX1, SBF2, CXCL13, PTPRC, NEK1, FCHSD1, ANAPC4, EPHB1, MTHFR, GRB10, DOCK1, ARNT2, TOX, TMEM178B, STX2, SDCCAG8, IPO8, SNCA, GEMIN2, PRKCQ, CORO1C, AP1G1, ARL14EP, PIEZO2, NFATC1, RPP14, SRP54, PRKD3, KDM3A, MBP, SYT10, MAPRE1, TPBGL, LRRK2, FDX1, NRG1, SPR, TIFA, CNOT1, TUB, WDR48, DIP2A, IL18RAP, PARP1, ZCCHC14, RABGAP1L, KAT6B, UBE2W, FAM167A, VPS37A, IFNG, GGT5, ST3GAL4, SDHB, TAF6L, SYK, ATP8B4, TRUB1, KIF26B, TFPI2, JAK2, GTF2E1, STK38, KIAA0319L, MCTP1, PLCE1, TNKS, KIAA0040, CFAP91, GIMAP8, SH3BP2, ITPK1, TMPRSS11D, MPEG1, PDLIM1, VIPAS39, NCK2, SPECC1, SCTR, GNG7, DEPTOR, NRROS, RIPOR3, CRPPA, NT5C2, CPSF6, TMEM263, SIM2, PIGN, EXOC2, AGO2, FYCO1, ITGAM, RAPGEF6, FOXO3, MARK3, STN1, ING3, ERCC6, ANTXR2, SPOCK1, ANXA8, CLIC4, SLC8A1, ZNF365, DPYD, BCAR1, LRIG3, CDC25A, ABTB3, DNMT3A, HNRNPUL1, TCF7L2, CSGALNACT2, PPP3CA, SCLT1, RBPMS, FAF1, RBMS1, EBF1, RYR3, ACOXL, SUSD6, PRKCH, UPP2, RNF212B, EP400, PHC2, FAM107A, C3, FOXK2, GATB, PDE4D, KIF2C, EIF2AK3, TMCO5A, CD247, TTC39B, MRPS5, NPAS3, ZC2HC1A, TDG, EPC2, NIPBL, TOP1, GAB2, AGPAT4, UBE4B, FAM219A, DIP2B, NRXN3, ATF7, R3HDM1, CSNK1G3, TTLL11, DIPK1A, GATAD2B, RPL14, CD59, BORCS8-MEF2B, CHAC1, IL5RA, TNS1, SLX4IP, BICRA, SPAG1, COL6A6, KANK1, DCUN1D4, NPFFR1, VWA8, STK38L, IL23R, CDKAL1, BBS4, TAF4, TTC21B, DSE, RASA1, PRPSAP2, EGFR, TMX3, TXN, PPP4R1, OASL, CNOT2, WWP2, ATP11B, ST6GALNAC4, KLHL29, MARCKS, PCNX1, LRRC41, SYT1, TRPC6, CENPW, PPP2R2A, NADK, NPR2, USP48, RHOH, IQSEC1, ANKRD33B, CDK19, STARD13, SIDT1, PGAP1, RIMS2, SHISA9, DYM, SREBF2, MED7, RHPN2, FRMD4A, IKZF2, ARID4A, MED15, NAB1, PREX1, ST8SIA4, UBE2O, WDR82, MYT1L, ARHGAP15, CMSS1, ABI3BP, GATAD2A, CHURC1-FNTB, ARHGEF3, VAV2, NSD1, LRRTM2, SOX5, EMID1, IFRD2, AP1B1, MINK1, ATG16L1, TYK2, TFAP4, CKAP2, PEX5L, FOLH1, KLF3, ELOVL6, KLF7, RBBP8, SEC22C, INSYN2A, TMEM106B, FOXK1, PID1, ETV3L, RFT1, SEMA4D, BCL2L13, ROBO1, UBE2E3, VAV3, MCM9, PTPN11, TK2, GRID2, IQGAP2, NHSL1, PGAP3, KCNJ3, GLIS3, NCOR2, GFPT1, LRRC63, RGS6, MYO1D, NAP1L1, PIEZO1, FOCAD, DPPA4, EFCAB11, MYOF, ZDHHC7, ARHGAP26, HS6ST3, HIVEP3, PHACTR1, ITPR1, CR1, CACNA1I, SIK3, TRIP11, GNAQ, IARS1, PPM1K, ALDH1A1, GRAMD1B, GALC, USP28, RREB1, EXO1, TTC33, FARS2, OVOL1, PLCL2, TMC2, PHKG1, TOPBP1, ICOSLG, WNT9B, LRIG1, SLC41A3, KIF17, TSPOAP1, ALDH7A1, SLC35A1, BCKDHB, FCRLA, COG6, GJC2, HGSNAT, CTNNA3, ATL1, CRTAP, MLLT10, RORA, TTC5, SDAD1, CCDC171, LIPC, RNF216, LITAF, PXDNL, PELI1, CDH10, EPB41L1, REEP4, CD44, ATRN, BMPER, PDZRN4, MGAT5, ABCA7, AKAP13, WDR62, ADAMTSL3, CASP8, SLC35F5, ITGA1, LIPT2, SETD2, VPS13A, HPSE2, BLNK, FRMD5, PAX7, SGSM2, TLR3

Column: 41467_2019_9773_MOESM32_ESM.xlsx-Supplementary_Dataset_29-Unnamed_14
Caption: genes affected by the same association signals in each cell type analyzed (Supplementary Data **29**)  Supplementary data 29
Genes (462): SBF2, LITAF, SND1, OXR1, IKZF2, ITPR1, VAV2, GATAD2B, SLC30A4, FAM107A, GLIS3, ANTXR2, IL23R, PELI2, STN1, TBCE, FOCAD, TIFA, TUB, SH3BP2, MAML3, TAF4, SCTR, CRLF3, CHURC1-FNTB, ZNF850, EXO1, RIN3, SSH2, ZNF37A, FCHSD1, NRG1, ABCC2, ATG16L1, TIPE3, ITK, ELOVL6, CHAC1, NFATC1, RBPMS, TMCO5A, PALM2AKAP2, TSPOAP1, KIAA0040, SNX14, NPAS3, IL7, TTC33, ADIRF, UBE2W, NALCN, DCP1B, NINJ2, CD44, TNKS, FAF1, LRRTM2, FRMD4A, CNOT2, ABCA6, ZNF652, NT5C2, BCKDHB, GNG7, SPEF2, IQSEC1, BICRA, NCOR2, SPECC1, HS3ST5, GSAP, FOXK1, TFAP4, CORO1C, ETV3L, MPHOSPH8, VPS37A, ZNF365, UPP2, ARNT2, SLC35A1, LRRC63, NSD1, ARID2, CD247, FYCO1, SEC22C, ST8SIA4, SLX4IP, NRROS, TAPBPL, TTC21B, CHSY3, UBE2G1, PAX7, UCK2, CASQ1, NUMB, IQGAP2, MTHFR, BRF1, SHISA6, TRUB1, RYR3, CROT, KAT6B, RPS6KA5, MCTP1, ADAMTSL3, R3HCC1L, USP48, EPC2, IMPG2, VPS13A, STK39, SKAP2, PSMD14, KLF3, CFDP1, ENTREP2, IWS1, LRRC41, PLCE1, ETS1, AUH, RAPGEF6, PDZRN4, AGBL4, ARID4A, DEPTOR, SDHB, ACOXL, GFPT1, TMX3, PRKD3, EGFR, SMARCA2, SGSM2, SLC44A3, VIPAS39, DNAJC16, CCR6, PROSER3, INPP4A, GTF2E1, CACNA1I, SCLT1, SRP54, BCL2, STX2, THEMIS, DIAPH3, AKAP13, PTPRC, PGAP1, OASL, SLC12A7, PELI1, C3, ABTB3, AGO2, BCL2L13, SLC35G4, PRR5, TOPBP1, CHD2, PLCL2, CSGALNACT2, NMU, NADK, DLEU7, TAF6L, DTX4, TMEM106B, KIAA1671, BCAS1, WDR48, TOP1, SPR, ZDHHC14, XBP1, COL6A6, SORBS2, SHANK2, ANAPC4, RNPC3, JAK2, GEMIN2, PEX5L, TNPO2, GATAD2A, CSDE1, BDH2, RPP14, PRKCH, DIP2A, TYK2, TBC1D10C, SLC18A1, DENND1B, C4BPA, MAP4K5, WNT9B, HDAC1, HPSE2, PPM1K, CPEB3, BMPER, ALPK2, NRXN3, HNRNPUL1, SPAG1, LIPT2, ATP8B4, TIMP4, CNOT1, CRYBA4, DCUN1D4, ABCA7, MINK1, PDK1, CCNG2, SEMA4D, CDKAL1, RBMS1, DOCK9, CSNK1G3, L3MBTL3, ST3GAL4, TDG, PITPNM3, ERGIC1, MED15, LRRC20, ANKRD33B, STT3A, AP1B1, HGSNAT, ARHGEF3, SYT10, DIAPH1, DYM, MAPK10, ZNF510, KANK1, JAK1, ARL14EP, KIF20B, TFPI2, ATP11B, PHACTR1, ICOSLG, MLLT10, NFIA, ITGAM, GATB, PTPN11, IL5RA, MRPS5, SLC8A1, ATP10A, GIMAP8, MFF, UBE2E3, MBP, NAB1, GRAMD1B, CNTN1, DPYD, LCP2, SYT3, KDM3A, DIP2B, BORCS8-MEF2B, GRB10, CASP8, ING3, FOXO3, MYT1L, KASH5, GALC, IL2RA, PLXNC1, CRTAP, TMPRSS11D, FDX1, BCL2L11, OXGR1, PCNX1, ZNF823, COG6, RHPN2, TTC5, ARHGAP26, NCOA3, STK38, SETD2, RIPOR3, NEDD9, RGS6, PPP3CA, BAZ2B, LRRC30, PPP2R3A, CFAP91, MAPRE1, SLC35F5, PREX1, PDE8B, OVOL1, ATF7, CUX1, DNTT, HIVEP3, IGFBP5, DOCK10, CENPK, CPSF6, CLINT1, R3HDM1, TPBGL, FARS2, EIF2B3, KLF7, TCF7L2, ZNF589, LAT, IPO8, EIF2AK3, A3GALT2, PGAP3, NLRC5, IFI16, PIEZO1, SIM2, FOXK2, IL18R1, IFT57, NIPBL, PRPSAP2, KIF17, TTC21A, ESCO1, MYO1D, EXOC2, UHRF2, ZNF668, RABGAP1L, GPC6, KLHL29, LRIG1, TTC39B, CTSC, SIDT1, MCM9, SPOCK1, MARCKS, UBE4B, UBE2O, IARS1, RNF216, CARD8, SREBF2, PDE4D, GNAQ, ALDH1L1, PPP2R2A, CSK, SIK3, NHSL1, SLCO4C1, CSMD1, TAF3, OPCML, MGAT5, INSYN2A, SUSD6, RNF212B, PXDNL, VAV3, RELCH, SHISA9, USP28, KCNH5, MED21, GJC2, DIPK1A, FRMD5, CLIP1, NCK2, ARHGAP15, ARHGAP22, TMPRSS3, STARD13, ST6GAL1, NEK1, ZDHHC7, RBFOX1, CD59, DNMT3A, RAB19, EPB41L1, CDK19, FAM167A, GPRIN3, POR, ATP23, LIPC, WWP2, TXN, REEP4, VWA8, RREB1, STK4, PDE4B, TCAIM, TBC1D14, PARP1, FAM219A, PPHLN1, DOK6, AP1G1, PPP4R1, B4GALT5, PLCXD3, KIAA0319L, CHRNA2, BBS4, SDCCAG8, CBLB, ZCCHC14, RHOH, TMC2, IFRD2, SDAD1, ATRN, PHKG1, SGMS1, FAT3, NPR2, ACSM6, FCRLA, ITPK1, TK2, TOX, KIF26B, EP400, AGPAT4, ST6GALNAC4, IFNAR1, ERCC6, LCE2C, RFT1, LRR1, PHGDH, WDR82, CFAP61, ZFP90, MARK3, NAP1L1, CCDC7, DNAJC5

Column: 41467_2019_9773_MOESM32_ESM.xlsx-Supplementary_Dataset_29-Unnamed_15
Caption: genes affected by the same association signals in each cell type analyzed (Supplementary Data **29**)  Supplementary data 29
Genes (349): GSAP, ATF7, SLC35F5, RHOH, TXN, CPSF6, STK38L, UBE2E3, INPP4A, BCAS1, PSMD14, BCL2, PHC2, CFDP1, TNKS, MCTP1, SLC35A1, PHKG1, TIFA, PPP2R2A, DNAJC16, REEP4, BLOC1S6, STK39, ALPK2, SIDT1, TAF3, IFT57, PREX1, DNMT3A, WWP2, C3, DIPK1A, CNOT1, CDH3, RIC3, CHRNA2, ZNF850, GNAQ, GIMAP8, PLXNC1, PDE4B, TTC21A, EGFR, FAF1, VAV3, TAF4, TRUB1, ATRN, CRTAP, DOCK9, OXR1, NLRC5, EXO1, C4BPA, TTC39B, ABCA7, BCL2L13, HIVEP3, NIN, THEMIS, SLX4IP, LCE1E, UCK2, OSBP2, MROH5, BORCS8-MEF2B, KDM3A, COL6A5, MFF, ARID2, SPIDR, CRLF3, PVALEF, PDK1, MED15, PPP4R1, TTC5, MCM9, CLIP1, IPO8, UBE2G1, KIAA1671, NRROS, CSK, TMCO5A, FYCO1, POR, CHD2, ATP11B, UBE2W, TNPO2, AP1G1, EIF2AK3, PGAP3, ADIRF, SGSM2, RPS6KA5, ALDH1L1, TMEM106B, UBE4B, FAM167A, PPM1K, GATAD2A, TBCE, AGO2, NCK2, PTPN11, SIK3, PTPRC, ZNF823, DIP2A, OVOL1, TMC2, PTPN13, AP1B1, OXGR1, ZCCHC14, RNF216, MBP, OASL, ATP10A, ANKRD33B, USP28, SRP54, EXOC2, GATAD2B, RPP14, PLCL2, AGPAT4, KLF7, TCF7L2, CSGALNACT2, ETV3L, PAX7, UBE2O, FOXO3, GPC6, KAT6B, GATB, VWA5B1, MPPED2, WDR48, VIPAS39, ANAPC4, NEDD9, FRMD4A, IFNAR1, MAPRE1, SGMS1, RABGAP1L, PIEZO1, EPC2, TTC28, CSNK1G3, CD59, ARHGAP15, NINJ2, TBC1D14, CASP8, RNF19A, COL11A1, SYT10, ZNF365, RAPGEF6, VPS37A, FDX1, ZNF782, KLHL29, PGAP1, SNX14, PHACTR1, TPBGL, FCHSD1, CTSS, DNAAF2, CD247, IL11RA, GRB10, ETS1, SUSD6, VWA8, CHURC1-FNTB, BCL2L11, BRF1, TFPI2, ST8SIA4, TAPBPL, SND1, SEMA4D, KANK1, NALCN, KIAA0040, SDHB, NCOA3, LRIG1, NIPBL, STARD13, SDCCAG8, RNF212B, NAB1, OPALIN, AKAP13, ARHGEF3, B4GALT5, WDR82, IFI16, FARS2, PCNX1, PRPSAP2, STT3A, WNT9B, IQGAP2, SLC12A7, GFPT1, LRIG3, DEPTOR, SREBF2, CORO1C, PPHLN1, DYM, CCR6, ABCC2, TOP1, ERCC6, TRIP11, ZC2HC1A, CNTN1, LAT, DIP2B, RFT1, IL2RA, NMU, TDG, FOXK2, ESCO1, MPHOSPH8, CROT, SPECC1, ST6GAL1, ZNF652, TOPBP1, EP400, PDE4D, EMX1, HINT2, KLF3, CD44, CFAP91, NSD1, TYK2, ZNF668, JAK1, IWS1, PELI1, RBMS1, MLLT10, MYO1D, SEC22C, POLD3, AAR2, KIF20B, TTC33, DENND1B, STN1, PRKD3, PRKCH, PPP3CA, SETD2, MTHFR, STX2, DOCK10, DCP1B, ACOXL, SPOCK1, MGAT5, VPS13A, MAML3, TMPRSS3, ARHGAP26, ITGAM, KASH5, CNOT2, TMPRSS11D, GJC2, PROSER3, MINK1, TMX3, DOK6, HGSNAT, ZDHHC7, IL18R1, KIAA0319L, NFATC1, IKZF2, IFNGR1, GTF2E1, ZNF608, SH3BP2, TAMM41, GALC, LRRC20, BBS4, NAP1L1, RELCH, ART3, TFAP4, COG6, SSH2, NCOR2, BICRA, DNAJC5, ARID4A, TOX, ANTXR2, STK38, PSEN1, CARD8, L3MBTL3, FCRLA, CRP, R3HCC1L, DIAPH1, PARP1, PALM2AKAP2, BAZ2B, CUX1, RREB1, JAK2, ITK, HNRNPUL1, MMRN1, USP48, FOCAD, IQSEC1, GNG7, ARMH1, DIAPH3, NEK1, FRK, ING3, GEMIN2, FRMD5, VAV2, LCP2, ATG16L1, IGFBP5, MARK3, LITAF

Column: 41467_2019_9773_MOESM32_ESM.xlsx-Supplementary_Dataset_29-Unnamed_16
Caption: genes affected by the same association signals in each cell type analyzed (Supplementary Data **29**)  Supplementary data 29
Genes (352): MMRN1, ALDH1L1, GATB, STX2, OASL, PRKD3, IL23R, GNAQ, ZNF668, CHD2, UBE2O, NAP1L1, R3HDM1, NINJ2, IL18R1, VAV2, IPO8, PPM1K, PAX7, KLF3, MPHOSPH8, BORCS8-MEF2B, ABTB3, PPHLN1, THEMIS, PLCE1, MCM9, NSD1, SREBF2, TCF7L2, STARD13, BBS4, PPP4R1, OVOL1, HIVEP3, RARS2, MAPRE1, VWA5B1, VWA8, ARL14EP, GJC2, GATAD2B, FAF1, ATP11B, IWS1, TMPRSS3, TNPO2, SGSM2, USP48, ART3, CARD8, HGSNAT, SPECC1, NPR2, TAMM41, TNKS, TSPOAP1, NCOR2, JAK1, ESCO1, SCTR, MAP4K5, VAV3, PTPRM, SEMA4D, LRIG1, SPTLC1, LCP2, DIP2A, ST6GALNAC4, AP1G1, VIPAS39, CHURC1-FNTB, NLRC5, WNT9B, POU2AF1, EP400, PHACTR1, MLLT10, ARHGAP26, ING3, PIEZO1, AP1B1, TK2, EIF2AK3, ITPR1, TFAP4, FOXO3, RABGAP1L, SRP54, IL1RN, KLF7, KDM3A, DNAJC16, WWP2, CMYA5, TXN, NCOA3, AKAP13, LIPT2, MROH5, RHOH, ZCCHC14, PXK, ITK, SETD2, ABCA7, TIFA, PHKG1, CNOT2, R3HCC1L, PARP1, FCRLA, SIDT1, TAPBPL, ADIRF, KASH5, ZNF608, TMCO5A, ZDHHC7, BCL2, PDE4B, ZNF823, SLC8A1, MTHFR, NAB1, MYO1D, PTPN13, CD247, CR1, CLINT1, KIAA0319L, CUX1, ZNF365, TOPBP1, PROSER3, ARID4A, IFNAR1, PREX1, SLC18A1, RELCH, ST6GAL1, PDK1, NT5C2, ATG16L1, MBP, ERCC6, GATAD2A, IQSEC1, KIF20B, RGS6, VPS37A, KLHL29, CHAC1, UBE4B, ST8SIA4, BAZ2B, ZNF652, BICRA, SIK3, TOX, STK39, ZC2HC1A, TTC21A, TFPI2, ZNF197, CORO1C, A3GALT2, PLCL2, ARHGAP22, STK38, FRMD5, OXR1, PRPSAP2, TTC21B, CD44, SH3BP2, PDE4D, ITGAM, LITAF, DEPTOR, DCP1B, COG6, INPP4A, SGMS1, PTPRC, ICOSLG, AUH, BCL2L11, GIMAP8, ANAPC4, SND1, EGFR, JAK2, CPSF6, WDR48, KIAA0040, MED21, DNMT3A, OPCML, MED15, PPP3CA, RNF216, REEP4, IFT57, PSMD14, SDCCAG8, RBMS1, LAT, TMEM106B, VPS13A, CASQ1, SPIDR, CFAP91, USP28, SYT10, ARID2, NFATC1, TRUB1, CSNK1G3, B4GALT5, DENND1B, RNPC3, FOCAD, GEMIN2, STN1, NPAS3, NALCN, CNOT1, FRMD4A, SLC12A7, PRKCH, ATRN, AAR2, IKZF2, HNRNPUL1, EXOC2, STT3A, BLOC1S6, DNAJC5, PLXNC1, ETS1, RPS6KA5, NPFFR1, CASP8, KIF2C, NADK, UBE2W, PCNX1, LRR1, CSK, TPBGL, SDHB, AGBL4, CD59, IFRD2, PCF11, KIAA1671, ANKRD33B, CCR6, NEK1, UBE2G1, SEC22C, TTC5, CLIP1, SSH2, TAF4, FAM167A, GSAP, DOCK10, PALM2AKAP2, TTC39B, IL2RA, TMEM26, TMPRSS11D, KANK1, CRTAP, MINK1, GALC, RAPGEF6, TBCE, RFT1, MARCKS, SLX4IP, CSGALNACT2, ZNF782, TDG, NIPBL, GFPT1, NT5DC1, TUB, RNF212B, MGAT5, IFI16, ARHGEF3, PELI1, ATF7, TTC28, CNTN1, DIAPH1, CYP24A1, ARHGAP15, PGAP1, PTPN11, TTC33, PGAP3, ETV3L, TMX3, UCK2, EPC2, LRRC41, MAML3, ITPK1, DIP2B, WDR82, IFNGR1, PPP2R2A, NRROS, OPALIN, GRB10, DIPK1A, PVALEF, CFDP1, TAF6L, AGO2, TOP1, NEDD9, FCHSD1, SUSD6, MARK3, C3, IQGAP2, L3MBTL3, SNX14, NCK2, DYM, BCL2L13, ALPK2, TBC1D14, TRIP11, CROT, BRF1, ENOX1, FAM107A, FYCO1, RREB1, AGPAT4, FOXK2, DOCK9, TMC2, NMU, ATP10A

Column: 41467_2019_9773_MOESM32_ESM.xlsx-Supplementary_Dataset_29-Unnamed_17
Caption: genes affected by the same association signals in each cell type analyzed (Supplementary Data **29**)  Supplementary data 29
Genes (337): LCP2, ICOSLG, STK39, TIFA, MARK3, KLF3, MLLT10, B4GALT5, CABCOCO1, IFRD2, SGMS1, DCUN1D4, PPHLN1, GATB, ARL14EP, AP1G1, ITGAM, PCF11, ALDH1L1, UBE2G1, TMPRSS3, TOP1, R3HDM1, CRTAP, NCOR2, TPBGL, RAPGEF6, ESCO1, CNOT1, ATRNL1, ITPK1, GEMIN2, WWP2, RELCH, NPFFR1, CCR6, RHOH, CSRNP1, STX2, RGS6, TRIP11, HIVEP3, ARHGAP26, NFATC1, SLC35A1, CDH1, AGO2, SPTLC1, ATF7, AP1B1, PSEN1, STT3A, ZCCHC14, NRG1, IWS1, ARID2, EPC2, MTHFR, PLCE1, UPP2, PPP3CA, SNX14, PALM2AKAP2, ETS1, ATP10A, TNPO2, NLRC5, RIC3, DIP2A, SLC7A8, UBE2W, TTC5, GPC6, SIK3, MMRN1, DOCK10, SEC22C, DYM, TCAIM, AUH, PLXNC1, SLC12A7, PRKCH, CFAP91, THEMIS, ART3, NAP1L1, CHRNA2, PHKG1, PCNX1, CDK19, MINK1, BCL2L11, TAPBPL, ST6GAL1, DEPTOR, PDK1, CYP24A1, JAK2, VPS13A, CPSF6, SLX4IP, ATRN, L3MBTL3, FOCAD, COL11A1, KIF17, USP48, IFNAR1, KIF2C, LITAF, OASL, MAPRE1, ZNF510, MCM9, ITK, TDG, ING3, GRID2, DNMT3A, NALCN, POR, ABI3BP, FOXO3, EXOC2, CROT, CUX1, SSH2, IFI16, KANK1, IKZF2, LRR1, SETD2, ANAPC4, SPECC1, GATAD2A, CSGALNACT2, PDE4D, DIPK1A, VAV3, PGAP1, SUSD6, CD247, DIP2B, DIAPH3, TFAP4, PRR5-ARHGAP8, R3HCC1L, TOX, GSAP, MROH5, WDR82, WDR48, GATAD2B, MED21, TMC2, OVOL1, RPS6KA5, ZNF365, KLF7, TTC28, PHC2, ITPR1, ATP11B, JAK1, ARHGEF3, GFPT1, STN1, VWA8, PAX7, ZNF652, PLCL2, SDHB, TMX3, TCF7L2, PHACTR1, ARID4A, AAR2, LAT, TMEM106B, PDE4B, TBC1D14, IL6, ADIRF, CSNK1G3, CASP8, KAT6B, VPS37A, FCHSD1, UBE2O, CHD2, ZNF608, ATG16L1, PPP2R2A, ZNF668, IFNGR1, SGSM2, IL18R1, SIDT1, FDX1, LRRC41, ARF1, KIAA0040, KIAA0319L, IL23R, NINJ2, MAPK10, CHURC1-FNTB, BLOC1S6, REEP4, CSK, GIMAP8, CD59, TAF6L, VIPAS39, NADK, ALPK2, TSPOAP1, RFT1, EIF2AK3, MBP, CSDE1, PGAP3, TXN, ETV3, UCK2, PPP4R1, KIF20B, PARP1, FAM167A, SPIDR, RPP14, NEK1, IQGAP2, CASQ1, TTC33, IQSEC1, OXR1, BRF1, TFPI2, RNF216, ABCA7, ELAVL4, PIEZO1, SREBF2, ST8SIA4, RREB1, ARHGAP15, ATL1, PTPRC, SEMA4D, CNOT2, PREX1, FRMD5, CLIP1, CORO1C, EP400, GNAQ, IFT57, LRRK2, CMYA5, DNAJC16, UBE4B, TOPBP1, TAMM41, IL7, COL6A5, PTPN11, KIAA1671, TBCE, TTC39B, PRPSAP2, LRIG3, HNRNPUL1, BCKDHB, COG6, SH3BP2, TNKS, BBS4, SND1, KASH5, ZNF37A, BORCS8-MEF2B, ANKRD33B, NCOA3, DNAJC5, AGPAT4, PROSER3, MED15, NRROS, AKAP13, PPM1K, MGAT5, NPR2, SRP54, NAB1, C4BPA, ACOXL, DENND1B, CD44, BICRA, FYCO1, NCK2, CEP170, CARD8, DOCK9, RBMS1, ZDHHC7, BCL2, FOXK2, USP28, ZNF823, NIPBL, UBE2E3, BCL2L13, RABGAP1L, IL2RA, MPHOSPH8, TMPRSS11A, STK38, WNT9B, LRIG1, RNF19A, GRB10, GALC, PRKD3, SLC8A1, OSBP2, LIPT2, BAZ2B, CADM1, CFDP1, FRMD4A, KDM3A, NSD1, C3, DIAPH1
